Paper: PMC13575188
Gene lists read by software from the paper's tables and supplementary files (Rummagene). Names were converted to human gene symbols, whatever the organism studied; row order is not kept.

Column: 41419_2026_9240_MOESM1_ESM.docx-6-Target_genes_human
Genes (37): BIRC5 CASP1 LDHA RARRES2 CD44 INSR MSH2 CD36 MUC2 ALOX5 LGR5 PMS2 HMGCS1 SLC2A3 MLH1 SLC2A4 LRP5 DLL1 DGAT1 EGF SPDEF KLF4 MT-CO1 ALOX15 UBC MT-CO2 SLC5A1 MSI1 BMI1 LRP6 LYZ REG4 ATOH1 HOPX SLC2A1 HES1 ALPI
